Source: Rummagene, which extracts columns of genes from supplementary tables. Genes are given as human symbols even where the study used another organism, and not in the table's order.

Genes (7): RB1, PAX5, EBF1, CDKN2B, CDKN2A, IKZF1, ETV6
Column: 41598_2019_Article_56972.nxml--Gene_Region
Caption: 98% of the calls to be concordant between the SNP6.0 pipeline and MLPA, with **2**  Full table of results broken down by patient ID including the nature of IKZF1 discordanceIKZF1ETV6CDKN2ACDKN2BRB1EBF1PAX5PAR1

Paper: PMC6949215
